Paper: PMC9729709
Source: Rummagene, which extracts columns of genes from supplementary tables. Genes are given as human symbols even where the study used another organism, and not in the table's order.

Column: Table_3.XLSX-hypothalamus-Supplementary_table_S3_DEGs_identified_in_hypothalamus_between_estrus_group_and_anestrus_group
Caption: Click here for additional data file
Genes (691): CHRNA3 ALDH1A1 EMILIN2 AZGP1 HCFC1 FZD7 MDM4 MKRN3 CHRNA6 ZBTB7A MARF1 ZNF618 CFAP221 PGM2L1 ADAMTS4 TPH2 IGFBPL1 TNRC6C TEX15 PTPRQ TEK ZBTB6 IRS2 TBATA DPYSL5 DIO3 NHLRC3 EFCAB12 PLK5 BCL2 ALX3 GATAD2B HPGDS SKP2 SLC45A3 ARHGAP23 GABRR2 ANKRD52 SEMA3G TMED8 PROKR1 RHOD PEX5L LRRD1 LAMC3 DDR2 ERBB4 CTNNA3 ROPN1 CACNG6 NUP210L TMEM178B IGSF9B SHISA9 LCT ITGAX GPR6 CMTM4 PAX7 P2RX2 DAB2IP KISS1 SLC36A1 GJB7 AGRP ZNF697 BBX N4BP1 GNRH1 SPATC1 PROKR2 SHROOM4 EN2 PLXNA1 ITPRIPL2 NYAP2 PLN SLC22A8 MYL10 FEZF1 MTCL3 SPATA31F1 CECR2 AHSP PAQR5 KCNJ4 WDR72 UPK2 SEL1L IL1RAPL1 RASSF2 NAV2 BMPR2 TP53INP2 CNNM4 ST18 SHE HDAC4 PRKAA2 EIF5A2 EBF2 STXBP5L ARHGAP36 SPEN RNASE10 GHRH ENAM KLC3 SYNJ2 GPR20 PGC CACNB4 FNDC9 REL ATP8A1 BFSP2 KCNH5 MESP2 SPC24 PDE8A HS6ST3 TRPC6 PRKAG3 ZNF483 ALDH1L2 KSR2 TULP4 RALGAPA2 FEZF2 GPX2 DUSP4 PIMREG MED12L TSPAN16 ACER2 MCC HIVEP3 KCNG4 LCORL TYR SCTR BSPH1 FGF2 TSGA10IP SUSD6 CLEC1B MFSD11 THBS4 SLC38A8 MYCT1 GABRD HDC AGL CHML FLT1 FANCB RREB1 SNX29 LRP1B TMPPE USF3 GRM5 PGAP1 DNAI2 DLX5 HES5 ONECUT3 PIWIL3 ZBTB16 TCF21 CACNA1E DYNLT4 FAM91A1 PLA2R1 PRLH CD226 SLC1A2 RBMS3 MYH11 LMTK2 HOOK3 SAXO4 HS2ST1 HSPA6 CALN1 TUB STARD9 SEMA7A ATXN1 FOXG1 NRXN3 EPPK1 CFAP144 NPVF USP45 EXOC6B PLCXD3 TBX2 MIDEAS LRRC23 SYDE2 SEL1L2 HBM ZNF516 ADCYAP1 TNP2 ACAP2 TAC3 MYO1D AKAP14 RET ADGRG2 AFAP1 CD274 PEG3 CHRNA5 ZNF280B RGS5 MTCL2 KRT8 ALK NCOR2 ADGRF5 FAM216B PODXL KSR1 PDPK1 MMRN2 CRYBB3 ZBTB20 ABL2 RUBCNL FAM168A KCNMA1 IGF2R SEMA6A ZNF236 GLI3 ALAS2 MACF1 IGF1R GUCA1A ZNF366 NKX2-4 FANK1 WIPF2 DYNC1LI2 TMEM238 DNAAF1 LHX2 TTC28 LRIG2 ACOT11 ZBTB46 KIF13B KRT18 FAM53B ABL1 BEND3 FLT4 CPLX2 SST TET1 GLRA3 RGS8 POU1F1 GAS7 F10 BAHCC1 DOCK3 ZCCHC24 NEUROD6 PRDM13 SLC22A2 CEP135 ITK TH JAKMIP3 PHC3 ISL1 ABCA2 ARHGAP35 COL23A1 CRYM DPYS PLEKHH1 PPEF2 LIMD1 MLPH GIGYF1 OTOG TRH PCDH19 SEC14L5 NR1D2 RNF224 FREM2 TTC9B LHX3 TM4SF4 GXYLT1 COL20A1 GXYLT2 EML4 NRN1L ZNF891 DPY19L2 RAB19 ABTB2 PSD3 QTGAL CSMD1 ST6GALNAC1 ZC3H11A TEKT1 GUCY1A2 ADCY4 LMX1B TNS1 CFAP77 TBX19 NPY PEAR1 FAM135A TMEM245 SLC10A1 GRIK3 VGLL2 FAM167B CCL21 RESP18 TMEM144 KLK7 ASTN1 MYBPH PITX3 MS4A2 FAM81B UGT8 MYRF CNPY1 LENG8 AZU1 ANKRD11 XIRP1 PADI2 POU4F1 KDF1 NIPA1 CFAP45 ICAM5 KIF21B SLC6A1 CRB3 MIF HYAL4 SLC7A5 DLX2 TTC24 ITPRID1 TAB3 PITX2 AFMID SLC18A2 SORT1 CCK LRP6 TRABD2B SLC38A1 SLC6A12 TSHB POSTN DRC11 SORL1 GSC NKX2-1 PLAG1 ITPKA CDK15 PLEKHM3 TRMT13 DLX1 CFAP263 ZNF862 CP MT3 NPC1 TNFRSF6B KRT15 CSMD2 EN1 RBP1 SLCO1A2 KIAA0232 GRIN2B RXFP2 B3GNT4 PROSER2 FAM135B FNIP2 CCN6 POPDC1 ATXN7 TNFRSF18 STMND1 ODAD4 POU3F4 ABCC9 NECTIN1 TSHR GBX1 IMPG2 EGR4 NR5A2 MT-ND2 GARRE1 PAX5 FOXF1 DDN PLEKHA6 RANBP10 TENM4 CFAP65 PKD2L1 CLDN7 PAX3 WDR38 UBN2 ABLIM1 BSN RGSL1 TMEM221 NFASC NPTX2 RNF144A SHISAL2A GFOD1 LGI3 INSM2 PITPNM3 FSHB SIX2 RARRES1 SCGN PCDH15 XYLT1 LRRC52 UNC5B PRRC2B INSYN2A LARP1 ZBBX NPAS4 CRABP1 VMO1 DNAI3 ATP10A SPAG6 POU4F2 NHLRC2 ARID4B BARHL2 INSYN2B HOXA1 KRT3 RBM47 CAPSL KIF1A RPRML LMTK1 TMC7 HIF3A RASEF MEPE PROK1 TMC8 ANKRD61 CFAP161 SYT1 EBF3 PITX1 DEPTOR POU4F3 SCD KRT5 LPCAT2 NHLH1 ECEL1 MAGI2 KLK8 PDYN EFR3B SHISAL2B ARHGAP42 PMCH TPSB2 P2RX7 VAX2 LRRC58 TP73 KLK5 HCRT PPFIA4 HMBOX1 NTN1 CIMAP3 UGGT1 ZNF704 FEV ITGA1 BARD1 GATA2 FOXJ1 CHODL METTL4 PRXL2B VSX2 MC3R CAPNS2 RBP3 KLK6 SLC25A37 DLX6 CACNA1I NXPE2 P2RX3 ARSJ YEATS2 HSPA12A NDRG1 WT1 NTS PEBP4 COL5A1 SLC6A4 ACTA1 HIP1 GJA9 SIX6 NMUR2 CACNA1A BTNL9 IQSEC3 RAPGEF5 KCNA2 FBXO30 NPM2 TRPM7 SYNE3 SLC17A8 LRRC32 SOWAHC TTN SETD1B NEB DENND5B SH2B3 NPSR1 DAO CLMN KLF13 EPHA8 GPR107 LMX1A POMC SACK1F IL20RA ERICH6B DIO2 CYP19A1 DCC HSPG2 WIF1 DOCK10 DOCK5 ARAP2 ASIC3 MOG ZNF182 PAG1 SLC7A1 ANKRD44 ANKRD34C WSB1 CIMAP1B SLC6A3 PTAR1 MYBPC1 FA2H CCDC33 TP53INP1 LHX8 NMS LHX6 CRISP3 B4GALNT3 CPM CLDN9 DOK6 NDST1 PTPRB GABPB2 RSPO2 ASB4 ZNF469 ISLR2 SIX3 PAPPA ITGB6 RAD54L2 LHB DNAJB13 TNR SLC24A2 C1QTNF12 CHRNB3 TMEM131 CFAP52 GATA3 CARTPT TMEM212 ROPN1L CHRNA2 PADI1 IFFO2 MAML1 CRYBG3 TRPM6 TANC2 FOXN2 ADAMTS20 TRPA1 AK7 SLC30A10 SELP PLCG2 CHRM1 KIRREL1 NNAT KCNJ10 GDNF DRC3 RIBC2 ZG16 KCNG3 BSX ZNF436 STS HIPK4 KANK4 DGKH FOXA2 RAX DRC12 SLC22A7 DOT1L FOXO3 CDKL5 TSPAN1 AVP RALGPS1 CATIP ATP7A ST3GAL1 SH3TC2 EBF1 DMRTA1 CDH16 HSPB3 VAX1 FSHR RAB25 NR5A1 RSPH4A ACTL8 IRX4 SLC6A5 STK4 GPR101 CCM2L NME9 GAL ST6GAL1 GLDN IQSEC1 NRXN1 CNTN2 STC2 PRL SFRP5 GIPR

Column: Table_3.XLSX-Ovary-Supplementary_table_S3_DEGs_identified_in_ovary_between_estrus_group_and_anestrus_group
Caption: Click here for additional data file
Genes (542): TSPAN1 NPTX2 PNOC CFAP77 KRT17 PSD CA11 BCAS1 ANKRD37 CLEC4E SEMA7A CFAP57 SCN9A SPTSSB SFTA2 RAB25 SLCO5A1 TBPL2 FREM2 S100A13 TP53INP2 PLXNA4 SCEL ANKRD65 MATN4 C2CD4D ZNF474 LRRC56 CDC20B STAC WFDC2 CFAP65 HSD17B2 MUC1 CENPF CCR3 WNT7B AQP4 FAM81B TNFRSF18 SPATA17 CIMAP3 KIF18B CCL19 EXOC3L2 ENTPD3 CFAP52 TFR2 TAT HSPG2 TMPPE MYO7B SLC3A1 SUSD1 POF1B PERP BMP8B ST3GAL1 TFF3 MAP7D2 CFAP45 TMEM125 DPY19L2 DCBLD2 CDHR3 PLAU DRC1 VEGFA OPALIN CDHR4 CWH43 KLHDC7A SPINT1 KLHL31 ROPN1 RALGAPA2 COLQ OPCML GALNTL5 ARMC3 UNC79 TTC22 SH3TC2 GAP43 RASSF6 SHROOM3 DNAAF11 CHRNA2 CIMIP2B DNAH12 PPARGC1B IQGAP3 MMRN2 AGR3 PLK5 DNAH5 PNMT UPK3A APOA2 NSD2 VILL RIPK4 TTC34 SLC28A3 EFR3B FGF16 KIF26A RNASE12 ADAM28 COL15A1 LIMD1 PRRG4 CCDC81 LRCOL1 AP1M2 PVALB DMKN CD101 CHST11 KNG1 HOXA3 ZSWIM2 TGM1 FOXE1 SYNE4 CCL26 CLSTN2 EHF UGGT1 DRC3 CAPS2 CLDN7 CD300LG LCN2 KLK12 DTHD1 DNAH6 TJP3 E2F8 HAPLN4 TACSTD2 BPIFB1 CAPSL RUNX2 STX19 KRT7 STMND1 RNF32 DSG2 NHLRC4 DNAH2 ANKRD66 KIAA1210 KIAA1549L IRX6 SPAG5 LRRC32 LIX1 LRRC34 FBP2 LRRC23 HES6 NOVA2 MT-ND3 PACRG EPCAM TEKT1 SULT2B1 TSPAN19 TNFRSF13C GPR4 RAPH1 RAMP1 AQP5 CKAP2 DNAI3 CALB1 VSNL1 KCNK2 NAV2 PLEKHS1 HJURP DYDC2 PEG10 CBLN2 CDH1 PLB1 ELF3 LIPG FAM216B CLGN CFAP251 MFAP5 BICDL2 ANXA9 XDH AK9 KDF1 DAW1 TMEM52 PAPSS2 RTL1 SPDEF CLDN3 SLC6A17 SLC6A6 NUP210 CEMIP DNAAF6 KRT5 GEN1 PKP1 NXPE2 PRR15L SLCO4A1 TMEM178A B4GALT5 MMP7 DEPDC1 SLC7A5 MAP3K19 CFAP144 NECTIN4 FMR1NB CCDC180 RBBP8NL C2 MCIDAS PEG3 COL4A1 MORN5 CPM IL17RE E2F7 CPNE4 NME9 EFNB2 KCNK3 TMPRSS4 ANO9 TMEM229B SORL1 SLC32A1 FGF14 FGF9 MYBPC1 NME5 ADIRF ATP6V1B1 COL11A1 CCDC78 BARX2 EVPL CLSPN DNAJB13 ADGB LHCGR ARHGDIG DNALI1 OVOL2 TACR1 SLITRK4 CIBAR2 MATK CDC50B CCNF PPP2R2B TMPRSS13 COL4A4 PLAC9 FBXO2 TGM3 CLSTN3 ARHGEF16 DYNLRB2 CA12 ADAMTS12 MYL7 CCDC190 ZNF469 TRPC5 LKAAEAR1 DYNLT5 BTLA ATP2B2 LGI3 MUC20 PKP3 NEURL3 PLCXD3 UHRF1 BMPR2 TPD52L1 SCD TMEM200A ANPEP KCNK4 GALNT10 FBXO5 CLDN9 CCDC13 CSF2RB DCDC2B IRF6 PLA2G4F PLD5 FRK MYH14 ROPN1L PTGER3 ECT2L TMC5 CFTR DYNLT4 FOXF1 GMNC TFF1 SERPINB5 ST8SIA5 CLDN4 AIF1L KNL1 SLC2A12 MTUS2 CUBN PON3 CCM2L RSPH1 P2RX3 AZGP1 CRYM RPS26 AGR2 ESAM LAMC2 SLC7A1 WNT2 INSRR GRIN2C DNAAF1 SLC35G1 THEM5 LRRN4 RNF128 MKI67 SLC44A4 SMOC2 CRYBG2 PELI3 TRPV6 FFAR4 DOCK3 WFIKKN2 DLK1 RNF183 COLGALT2 LRRC10B PLVAP OTOR DDO ESPL1 CHRNB2 DRC12 UPP1 KRTDAP BMP3 C3 KRT222 CFAP263 AKAP14 SHANK3 PDZK1IP1 DRC2 STXBP5L KIF19 IGSF5 ESRP1 WNT16 KIAA2012 KIF20A APLNR CALY MYB DOC2B SLC34A2 CD93 STMN3 DHCR24 PRKX GJB1 SYT7 PTPRO KLC3 MPZL2 TTR HAND2 SACK1B HS2ST1 CFB VWA3A GPX2 CRB2 NRP1 CFAP210 PTPRB TMED8 ANKS4B MACC1 IL20RB PLEKHD1 RHOV RTP1 HOXC10 SFRP5 SV2A RHPN2 PRSS8 CCDC39 MESP2 AK7 HNF4G MYL10 SLC17A9 ATP2C2 SAXO2 CFAP43 LRP2 RSPH4A ADAMTS17 RIBC2 IDO1 FOXJ1 KRT15 PRG4 CFAP161 PAGE4 SAXO4 NPW OVGP1 GLDN CCDC146 ADGRB1 TP73 FOXM1 WDR49 PROM2 APOBEC4 QPCT MUSTN1 DNAI2 ADGRG7 DNAH14 ILDR1 IGSF11 FIGLA ENKUR PRSS22 SH2D3A FHOD3 SPAG6 C4BPA HOXA4 PDZD4 DPP4 ASB15 HAVCR1 LGALS2 SPECC1 DCDC2 HOXA11 KCNRG SOWAHA ARL5C SHCBP1 VGLL1 ST6GALNAC1 NTS HOXC11 TOGARAM2 CCDC181 PAG1 PRR11 ST14 PFKFB3 LDLRAD1 GJB7 CLDN23 HYDIN CLRN2 FOXA2 TMEM245 ITGB6 PLCXD2 ASPM PLA2G10 AGMO ZBBX TAF4B NXPH4 ADGRF5 CBLC LRRIQ1 DPF3 SMIM43 CKB GPR21 KIF21B SLCO2A1 CDH5 GRHL1 PPL MTTP NPY5R CDHR5 S100A1 DNAI4 MYT1 WNT10A PLEKHB1 KIF14 SLC39A14 TEX26 HOXA10 CMKLR1 CLDN8 TM4SF4 CERS4 GAS2L2 ERICH2 BNC1 COL5A1 MTCL2 PROZ IRX4 DUOX1 MOXD1 EPS8L1 GPM6A CFAP74 ERBB3 P2RX2 GRHL2

Column: Table_1.DOCX-0-Gene
Caption: to design unique primers, with the β-actin gene serving as an internal reference gene (**Supplementary Table S1**)  Click here for additional data file
Genes (6): GADD45B CACNA1F CACNG2 GRIA1 CDKN2C AURKA

Column: Table_1.DOCX-1-Gene
Caption: to design unique primers, with the β-actin gene serving as an internal reference gene (**Supplementary Table S1**)  Click here for additional data file
Genes (6): MCM6 GNG4 CHEK1 YWHAB CALML6 GRIN2D

Column: Table_1.DOCX-2-Gene
Caption: to design unique primers, with the β-actin gene serving as an internal reference gene (**Supplementary Table S1**)  Click here for additional data file
Genes (6): CDC25A ATF2 GNAO1 BUB1B MCM5 GNAI3

Column: Table_1.DOCX-3-Gene
Caption: to design unique primers, with the β-actin gene serving as an internal reference gene (**Supplementary Table S1**)  Click here for additional data file
Genes (6): CDK2 PLA2G4F ESR1 GRIA4 TTK PLA2G4A
